Paper: PMC12693344
Source: Rummagene, which extracts columns of genes from supplementary tables. Genes are given as human symbols even where the study used another organism, and not in the table's order.

Column: molecules-30-04497.nxml-Table_1-Gene_Symbol
Genes (8): CHEK2, BAX, CASP3, CHEK1, APAF1, CASP8, BCL2, CASP9
